Paper: PMC7356105
Source: Rummagene, which extracts columns of genes from supplementary tables. Genes are given as human symbols even where the study used another organism, and not in the table's order.

Column: microorganisms-08-00804.nxml--Gene_Symbol
Caption: several internal controls. The 3 arrays were run for each agonist and cell type. **Table 4**  Up- downregulation (comparing to Vehicle + C. albicans = 1.0) of Interferons in THPs and FibroblastsIFNA1IFNA2IFNA4IFNA5IFNA8IFNB1IFNG
Genes (7): IFNA1, IFNA2, IFNA4, IFNA5, IFNA8, IFNB1, IFNG
